Paper: PMC11164682
Gene lists read by software from the paper's tables and supplementary files (Rummagene). Names were converted to human gene symbols, whatever the organism studied; row order is not kept.

Column: 41388_2024_3028_MOESM1_ESM.pdf-0-EXT1_BOP1
Genes (11): CSGALNACT1, DOCK5, FNDC3B, FXR1, MAGEB18, PSD3, STAMBPL1, TPM3, TRPC4, VWA8, WDR49

Column: 41388_2024_3028_MOESM1_ESM.pdf-0-Unnamed_0
Genes (12): ADAMTS6, CA7, CCSER1, MLKL, NCEH1, NLGN1, NMNAT3, PKIB, ROBO1, STAMBPL1, TANC1, ZFHX4

Column: 41388_2024_3028_MOESM2_ESM.xlsx-piggyBac_10_reads-human_orthalog
Genes (325): ABCA13, ACAD8, ACTN4, ADAMTS3, ADAMTS6, ADAMTSL3, ADARB2, ADCY2, ADCY9, ADD3, AFF2, AFF3, AGBL2, AIG1, ALG8, ANKHD1, ANKS1B, ANTXRL, ANXA6, AREL1, ARFGEF3, ARHGAP18, ARHGAP26, ARMC2, ASTN2, ATL3, ATP2B1, ATXN7L3B, AZI2, BAALC, BBS9, BOP1, BTBD3, BZW2, CA7, CACNA1E, CALN1, CAP2, CCSER1, CDC14A, CDH23, CDKL1, CELF2, CLIC5, CLINT1, CMC1, CMSS1, COL24A1, COL6A3, COL9A2, CRADD, CRK, CRPPA, CSGALNACT1, CTNNA2, CTNNA3, CTNND2, CUL5, DCTN1, DDX17, DIP2B, DIP2C, DNAH11, DNAJB14, DNMT3A, DOCK5, DOCK9, DPP6, DPYD, DSCAM, DSCAML1, DSE, EDAR, EFCAB11, EFCAB5, EFNB2, EHMT1, EIF5A2, EN2, EPB41L2, ESR1, EVL, EXT1, EYA4, F13A1, FANCM, FAT1, FBRSL1, FBXO34, FECH, FHOD3, FILIP1L, FNDC3B, FOCAD, FOXP1, FRK, FSTL4, FXR1, GALNT14, GAS7, GFOD1, GLUD1, GLYAT, GNAO1, GPCPD1, GPR158, GRK3, GRK5, GRM1, GRM5, GSK3B, HACD2, HACE1, HAPLN1, HDAC4, HFE, HJURP, HPGDS, HS3ST3A1, HS3ST5, HSD17B3, IFNGR2, IFT54, IL1R1, ITIH5, KARS1, KCNH4, KCNH7, KCNH8, KCNIP1, KCNK13, KCNMB2, KHDRBS1, KIRREL1, KRT18, LAMA2, LAMA4, LAMC3, LIMCH1, LINGO2, LPCAT2, LPP, LRBA, LRRC4C, LRRTM3, LTV1, MAD1L1, MAGEB18, MAGI2, MAGI3, MAN1C1, MANBA, MBOAT1, MCM9, ME1, MECP2, MED27, MED6, MGAM, MICU1, MLKL, MLLT10, MNAT1, MOB3B, MTHFD1L, MYBPC1, MYCBP2, NAA50, NAV2, NBAS, NCEH1, NCK1, NDST3, NEBL, NFIA, NHSL1, NIBAN1, NKAIN2, NLGN1, NMNAT3, NPAS3, NR1H4, NRXN1, NT5DC1, OR1F1, OSBPL6, OXCT1, OXR1, PACSIN2, PAK2, PAPPA2, PAPSS1, PARD3B, PAX7, PDE10A, PHACTR2, PIK3R5, PIP5K1B, PKD1L2, PKIB, PLCG2, PLEKHG1, PLEKHG5, POLA2, POLE4, PON3, POPDC3, PPFIA2, PPM1B, PPP3CA, PRDM1, PRKCB, PRKCQ, PRKN, PRL, PRRG1, PRRX2, PSD3, PTBP3, PTEN, PTPRD, PTPRG, PTPRK, PTPRN2, PTPRO, PTTG1, PXDC1, RAB31, RAD23B, RAD50, RAET1E, RALGAPB, RBM33, RBMS3, RCAN1, RNF11, RNF135, RNF217, ROBO1, ROBO2, RPA1, RPS6KA6, RTN3, SAXO1, SBF2, SCFD2, SCNN1B, SEMA6D, SETBP1, SEZ6L, SGPL1, SH3PXD2A, SH3TC2, SLC16A10, SLC16A7, SLC22A3, SLC2A14, SLC30A4, SLC35F1, SLC9B1, SLCO3A1, SLFN12L, SMAD6, SMG6, SMIM31, SMPDL3A, SMS, SNTB1, SOX6, SP140, SPAST, SPATA7, SSBP3, STAG1, STAMBPL1, STK39, SUSD1, SYNE1, SYT1, SYT16, TAB2, TAF1D, TANC1, TANC2, TBC1D1, TBC1D32, TCF4, TEDDM1, TENM1, TENM2, TET3, TMEM255A, TMOD1, TNFSF12, TNFSF13, TNS3, TPD52L1, TPM3, TRIM37, TRIP10, TRPC4, TRPM3, TRPM8, TSBP1, TSPAN11, TSPAN8, UBE2E2, UBFD1, ULK4, UPF3B, VGLL4, VWA8, WDR49, XPNPEP3, XPOT, YWHAE, ZBTB20, ZC3H12D, ZFHX3, ZFHX4, ZNF292, ZNF3, ZNF462, ZNF644, ZNF710

Column: 41388_2024_3028_MOESM2_ESM.xlsx-Hallmark_PI3K_mTOR-Gene_Symbol
Genes (105): ACACA, ACTR2, ACTR3, ADCY2, AKT1, AKT1S1, AP2M1, ARF1, ARHGDIA, ARPC3, ATF1, CAB39, CAB39L, CALR, CAMK4, CDK1, CDK2, CDK4, CDKN1A, CDKN1B, CFL1, CLTC, CSNK2B, CXCR4, DAPP1, DDIT3, DUSP3, E2F1, ECSIT, EGFR, EIF4E, FASLG, FGF17, FGF22, FGF6, GNA14, GNGT1, GRB2, GRK2, GSK3B, HRAS, HSP90B1, IL2RG, IL4, IRAK4, ITPR2, LCK, MAP2K3, MAP2K6, MAP3K7, MAPK1, MAPK10, MAPK8, MAPK9, MAPKAP1, MKNK1, MKNK2, MYD88, NCK1, NFKBIB, NGF, NOD1, PAK4, PDK1, PFN1, PIK3R3, PIKFYVE, PIN1, PITX2, PLA2G12A, PLCB1, PLCG1, PPP1CA, PPP2R1B, PRKAA2, PRKAG1, PRKAR2A, PRKCB, PTEN, PTPN11, RAC1, RAF1, RALB, RIPK1, RIT1, RPS6KA1, RPS6KA3, RPTOR, SFN, SLA, SLC2A1, SMAD2, SQSTM1, STAT2, TBK1, THEM4, TIAM1, TNFRSF1A, TRAF2, TRIB3, TSC2, UBE2D3, UBE2N, VAV3, YWHAB

Column: 41388_2024_3028_MOESM2_ESM.xlsx-KEGG_PI3K_AKT-Gene_Symbol
Genes (354): AKT1, AKT2, AKT3, ANGPT1, ANGPT2, ANGPT4, AREG, ATF2, ATF4, ATF6B, BAD, BCL2, BCL2L1, BCL2L11, BDNF, BRCA1, C8orf44-SGK3, CASP9, CCND1, CCND2, CCND3, CCNE1, CCNE2, CD19, CDC37, CDK2, CDK4, CDK6, CDKN1A, CDKN1B, CHAD, CHRM1, CHRM2, CHUK, COL1A1, COL1A2, COL2A1, COL4A1, COL4A2, COL4A3, COL4A4, COL4A5, COL4A6, COL6A1, COL6A2, COL6A3, COL6A5, COL6A6, COL9A1, COL9A2, COL9A3, COMP, CREB1, CREB3, CREB3L1, CREB3L2, CREB3L3, CREB3L4, CREB5, CRTC2, CSF1, CSF1R, CSF3, CSF3R, CSH1, CSH2, DDIT4, EFNA1, EFNA2, EFNA3, EFNA4, EFNA5, EGF, EGFR, EIF4B, EIF4E, EIF4E1B, EIF4E2, EIF4EBP1, EPHA2, EPO, EPOR, ERBB2, ERBB3, ERBB4, EREG, F2R, FASLG, FGF1, FGF10, FGF16, FGF17, FGF18, FGF19, FGF2, FGF20, FGF21, FGF22, FGF23, FGF3, FGF4, FGF5, FGF6, FGF7, FGF8, FGF9, FGFR1, FGFR2, FGFR3, FGFR4, FLT1, FLT3, FLT3LG, FLT4, FN1, FOXO3, G6PC1, G6PC2, G6PC3, GH1, GH2, GHR, GNB1, GNB2, GNB3, GNB4, GNB5, GNG10, GNG11, GNG12, GNG13, GNG2, GNG3, GNG4, GNG5, GNG7, GNG8, GNGT1, GNGT2, GRB2, GSK3B, GYS1, GYS2, HGF, HRAS, HSP90AA1, HSP90AB1, HSP90B1, IBSP, IFNA1, IFNA10, IFNA13, IFNA14, IFNA16, IFNA17, IFNA2, IFNA21, IFNA4, IFNA5, IFNA6, IFNA7, IFNA8, IFNAR1, IFNAR2, IFNB1, IGF1, IGF1R, IGF2, IGH, IKBKB, IKBKG, IL2, IL2RA, IL2RB, IL2RG, IL3, IL3RA, IL4, IL4R, IL6, IL6R, IL7, IL7R, INS, INSR, IRS1, ITGA1, ITGA10, ITGA11, ITGA2, ITGA2B, ITGA3, ITGA4, ITGA5, ITGA6, ITGA7, ITGA8, ITGA9, ITGAV, ITGB1, ITGB3, ITGB4, ITGB5, ITGB6, ITGB7, ITGB8, JAK1, JAK2, JAK3, KDR, KIT, KITLG, KRAS, LAMA1, LAMA2, LAMA3, LAMA4, LAMA5, LAMB1, LAMB2, LAMB3, LAMB4, LAMC1, LAMC2, LAMC3, LPAR1, LPAR2, LPAR3, LPAR4, LPAR5, LPAR6, MAGI1, MAGI2, MAP2K1, MAP2K2, MAPK1, MAPK3, MCL1, MDM2, MET, MLST8, MTCP1, MTOR, MYB, MYC, NFKB1, NGF, NGFR, NOS3, NR4A1, NRAS, NTF3, NTF4, NTRK1, NTRK2, OSM, OSMR, PCK1, PCK2, PDGFA, PDGFB, PDGFC, PDGFD, PDGFRA, PDGFRB, PDPK1, PGF, PHLPP1, PHLPP2, PIK3AP1, PIK3CA, PIK3CB, PIK3CD, PIK3CG, PIK3R1, PIK3R2, PIK3R3, PIK3R5, PIK3R6, PKN1, PKN2, PKN3, PPP2CA, PPP2CB, PPP2R1A, PPP2R1B, PPP2R2A, PPP2R2B, PPP2R2C, PPP2R2D, PPP2R3A, PPP2R3B, PPP2R3C, PPP2R5A, PPP2R5B, PPP2R5C, PPP2R5D, PPP2R5E, PRKAA1, PRKAA2, PRKCA, PRL, PRLR, PTEN, PTK2, RAC1, RAF1, RBL2, RELA, RELN, RHEB, RPS6, RPS6KB1, RPS6KB2, RPTOR, RXRA, SGK1, SGK2, SGK3, SOS1, SOS2, SPP1, STK11, SYK, TCL1A, TCL1B, TEK, TGFA, THBS1, THBS2, THBS3, THBS4, THEM4, TLR2, TLR4, TNC, TNN, TNR, TNXB, TP53, TSC1, TSC2, VEGFA, VEGFB, VEGFC, VEGFD, VTN, VWF, YWHAB, YWHAE, YWHAG, YWHAH, YWHAQ, YWHAZ
